Gene lists read by software from the paper's tables and supplementary files (Rummagene). Names were converted to human gene symbols, whatever the organism studied; row order is not kept.

Genes (6): TEKT1, SLC9A7, SLC16A1, LCTL, DNMT1, HBA2
Column: 41419_2026_Article_8411.nxml-Table_2-Name

Paper: PMC12876988
